Gene lists read by software from the paper's tables and supplementary files (Rummagene). Names were converted to human gene symbols, whatever the organism studied; row order is not kept.

Genes (5): GAPDH, ULK1, ATG7, ATG12, ATG5
Column: cia-14-621.nxml--Antibody_name
Caption: The primary antibodies informationLC3-IIATG5ATG7ATG12ULK1Beclin 1Caspase-3PARPGAPDH

Paper: PMC6445191
